Paper: PMC8666274
Gene lists read by software from the paper's tables and supplementary files (Rummagene). Names were converted to human gene symbols, whatever the organism studied; row order is not kept.

Column: CPR-54-e13145-s001.docx-3-Gene_names
Caption: China, and the clinical features of these pregnant women are summarized briefly in Table **S1**  Supplementary Material  Click here for additional data file
Genes (24): MYO6, HNRNPR, SUPT16H, PABPC1, DDX21, EBNA1BP2, RPS16, NPM1, RPL7, RPS23, RPL14, KRT6B, H1-10, SLC25A5, FAM120A, RPS3A, MACROH2A1, LARP1, RPS12, SF3B3, HNRNPA3, IGF2BP2, KRT1, RBMX
